Paper: PMC10824761
Gene lists read by software from the paper's tables and supplementary files (Rummagene). Names were converted to human gene symbols, whatever the organism studied; row order is not kept.

Column: 41368_2023_267_MOESM20_ESM.pdf-0-Targets_genes
Genes (40): ACTA2 ATP12A C7orf57 CARD18 CCND1 CDK1 CITED2 COL17A1 EHF FGFBP1 FOS FOXC1 GATA2 GCNT3 HSP90AB1 IL1A IL36RN JAG1 KRT2 LCE2C LCN2 MAGI1 MYC NFE2L2 NOS3 NRIP2 OSR1 PCNA PLA2G2F PLPP7 PRR9 PTGR1 PTMA RANBP1 RASAL2 RLN2 SEMA6D SLC5A1 SPRR2B TUBB
